Paper: PMC12741232
Source: Rummagene, which extracts columns of genes from supplementary tables. Genes are given as human symbols even where the study used another organism, and not in the table's order.

Column: ACEL-25-e70320.nxml-TABLE_1-Epitope
Genes (7): B3GAT1, CCR7, CD14, CD28, CD4, CD86, CD8A
